Paper: PMC10060831
Source: Rummagene, which extracts columns of genes from supplementary tables. Genes are given as human symbols even where the study used another organism, and not in the table's order.

Column: Table1.XLSX-Sheet1-Table_1_100_RNA_regulators_of_eight_types_of_RNA_modifications_included_in_this_study
Caption: Click here for additional data file
Genes (99): ADAR ADARB1 ADARB2 ADAT2 ADAT3 ALKBH1 ALKBH3 ALKBH5 ALKBH8 ALYREF BUD23 CBLL1 CMTR1 CMTR2 CTU1 CTU2 DKC1 DNMT1 DNMT3A DNMT3B EIF3A ELAVL1 ELP1 ELP3 FBL FBLL1 FMR1 FTO FTSJ1 FTSJ3 G3BP1 G3BP2 HENMT1 HNRNPA1 HNRNPA2B1 HNRNPC IGF2BP1 IGF2BP2 IGF2BP3 LRPPRC METTL1 METTL14 METTL16 METTL3 METTL5 MRM1 MRM2 MRM3 NKAP NOP2 NSUN2 NSUN3 NSUN4 NSUN5 NSUN6 NSUN7 PRRC2A PUS1 PUS10 PUS3 PUS7 PUS7L RBM15 RBM15B RBMX RNMT RPUSD1 RPUSD2 RPUSD3 RPUSD4 RRP8 TARBP1 TET1 TET2 TET3 TGS1 TRDMT1 TRMT10A TRMT10B TRMT10C TRMT11 TRMT112 TRMT13 TRMT44 TRMT6 TRMT61A TRMT61B TRUB1 VIRMA WDR4 WTAP YBX1 YTHDC1 YTHDC2 YTHDF1 YTHDF2 YTHDF3 ZC3H13 ZCCHC4

Column: Table1.XLSX-Sheet2-Table_2_The_list_of_1472_differentially_expressed_genes_between_two_clusters
Caption: Click here for additional data file
Genes (1283): A1BG AACS ABCB4 ABCC1 ABCC10 ABCC4 ABHD17C ABHD3 ACADL ACMSD ACSM2A ACSM2B ACSM5 ACSS1 ACTL6A ADAM17 ADAM8 ADAM9 ADAMTS9 ADAP1 ADD3 ADGRG1 ADH1B ADH1C ADH4 ADM2 ADRA2C AFM AFP AGAP1 AGO2 AGRN AGXT AGXT2 AKR1D1 AKR7A3 ALDH3B1 ALDOB ALOX5 ALOX5AP AMIGO2 ANG ANKRD13D ANKRD27 ANKRD52 ANKS6 ANLN ANXA10 ANXA13 ANXA4 AP1G2 AP3M2 APAF1 APCDD1 APLP1 APOA5 APOBEC3C APOC1 APOC3 APOF AQP8 AREG ARG1 ARHGAP11A ARHGAP33 ARHGEF2 ARID3A ARID5B ARL14 ARL4C ARL6IP6 ARMCX1 ARMCX2 ARMCX6 ASAP1 ASF1B ASNS ASPDH ASPG ASPM ASRGL1 ATAD2 ATAT1 ATP11A ATP13A2 ATP1A1 ATP1B3 ATP2B1 ATP9A AURKA AURKB AVIL AZGP1 B3GNT3 B3GNT7 B3GNT9 B4GALNT4 B4GALT5 BACE2 BAIAP2L2 BAK1 BAMBI BAZ2A BBOX1 BCAM BCL9 BCL9L BCOR BCORL1 BEX1 BEX2 BEX4 BHLHE41 BHMT BICC1 BICDL1 BIK BIRC5 BLMH BLTP3A BMAL2 BMF BRD3 BSPRY BTBD3 BUB1 BUB1B BZW2 C12orf75 C19orf33 C1orf116 C1orf210 C2CD5 C4BPA C4orf46 C6 C8A C8B C9 CA11 CA9 CACNG4 CAD CALHM6 CAMSAP2 CAPG CAPN6 CAPS CARMIL1 CASP2 CBFA2T2 CBX1 CBX2 CBX6 CCDC14 CCDC88A CCDC93 CCL20 CCL28 CCNB1 CCNB2 CCNF CCSAP CD14 CD24 CD27 CD37 CD53 CD7 CD79A CDC20 CDC25A CDC25C CDC42BPG CDC45 CDC6 CDC7 CDCA3 CDCA4 CDCA5 CDCA7 CDCA7L CDCA8 CDH24 CDK1 CDK16 CDK19 CDK2 CDK4 CDKN1C CDKN2A CDKN3 CDR2L CDS1 CDT1 CEACAM6 CELSR1 CENPA CENPF CENPH CENPM CENPO CENPW CEP170 CEP192 CEP55 CEP72 CES2 CFHR2 CFHR3 CFHR4 CFHR5 CFTR CHAF1B CHD3 CHD7 CHEK1 CHKA CHML CHORDC1 CHRNA4 CHST1 CHST11 CHST2 CHST3 CHST4 CHTF18 CKAP2 CKAP2L CKAP4 CKS2 CLCF1 CLDN4 CLEC3B CLGN CLIC1 CLIC3 CLIP2 CLSTN1 CMTM3 CMTM4 CMTM7 CNDP1 CNOT11 CNOT6 CNTRL COL16A1 COL2A1 COL5A2 COL6A3 COL9A2 CORO1A CORO2A COX7A1 CPA2 CPNE1 CPNE7 CPSF6 CPVL CRABP2 CRACR2B CREB3L1 CRHBP CRMP1 CRYGS CSGALNACT1 CSPP1 CST1 CSTPP1 CTH CTHRC1 CTNND2 CTSC CTSE CTSV CTTNBP2NL CXCL1 CXCL5 CXCL8 CXCR3 CYBA CYBB CYP11A1 CYP1A1 CYP1A2 CYP2A13 CYP2A6 CYP2A7 CYP2B6 CYP2C8 CYP2C9 CYP2S1 CYP39A1 CYP3A4 CYP4A11 CYP4A22 CYP4F2 CYP8B1 CYRIB CYTIP DACT2 DAO DBF4 DBN1 DCAF16 DCDC2 DCLRE1B DCXR DDR1 DDX11 DEF6 DEPDC1B DHODH DKK1 DLG3 DLG5 DLGAP5 DMKN DMPK DNAAF9 DNAJC10 DNAJC9 DNASE1L3 DNER DNMT1 DNMT3A DOT1L DRAM1 DRD4 DSC2 DSCC1 DSG2 DTL DTX3 DUSP9 DVL2 DYRK2 E2F3 E2F5 ECT2 EGLN3 EHF EIF5A2 ELF3 ELF4 ELOVL7 ELP1 EMB EMID1 EMILIN2 ENC1 ENO2 ENPP3 ENPP7 ENTPD2 EPB41L2 EPCAM EPHB6 EPS8L3 ERLN ERP27 ESPL1 ESRP1 ETNPPL ETV4 EVC EXO1 EZH2 F9 FAAP24 FABP4 FABP5 FAM117B FAM217B FAM222B FAM241B FAM3B FANCD2 FANCE FANCG FANCI FBLIM1 FBLL1 FBLN1 FBP1 FBXL19 FBXO46 FBXO5 FCAMR FCER1G FCGBP FCMR FDCSP FEN1 FERMT1 FETUB FGA FGB FGD6 FGFR1 FGFR2 FGFR3 FGG FGGY FIGNL1 FITM1 FJX1 FKBP10 FLNA FLNC FLVCR1 FMNL1 FMNL2 FMO1 FNBP1L FNBP4 FNDC5 FOLR1 FOXJ1 FOXK1 FOXM1 FOXQ1 FSCN1 FUBP1 FUT4 FXYD1 FXYD2 FXYD3 FYB1 FZD1 FZD7 G6PD GAL3ST1 GBA3 GCA GCC2 GCGR GCNT3 GDAP1 GINS1 GLIPR1 GLIS2 GLS GLS2 GLUD2 GLYAT GLYATL1 GMIP GNG4 GNMT GPC3 GPC4 GPD1 GPD1L GPD2 GPLD1 GPR160 GPRIN1 GPT GPX7 GPX8 GRAMD1A GRAMD1B GRB7 GREM2 GSDME GSTA2 GSTP1 GSTZ1 GTPBP2 GTSE1 GTSF1 GUCA2A GYS2 H2AC25 H2AX HAO2 HAPLN3 HAUS6 HDAC2 HDAC7 HEATR1 HES4 HGFAC HIC2 HID1 HIF1A HILPDA HJURP HK2 HKDC1 HLA-DQA2 HLA-DQB2 HMGA1 HMGB2 HMMR HNF1B HOMER3 HOOK3 HP HPD HPR HPX HRG HROB HSD11B1 HSD17B13 HSD17B6 HSF2 HSPA6 HTR1D HTRA3 IER3 IER5L IFFO2 IFI27 IFT140 IFT52 IFT57 IGF2BP1 IGF2BP2 IGSF1 IGSF23 IGSF3 IKBKE IL18 IL1RAP IL27 IL2RG IL32 IL4I1 ILF3 IMPDH1 INAVA INCENP INHA INSIG1 IQCB1 IQGAP1 IQGAP3 ISYNA1 ITGA2 ITGA3 ITGA5 ITGAE ITGAV ITGB4 ITIH5 ITM2C ITPR3 JAG1 JAK3 JARID2 JRKL KANSL1L KCNJ11 KCNJ4 KCNK5 KCNQ1 KCTD17 KDF1 KDM5B KDM8 KHDC4 KIF11 KIF12 KIF18B KIF20A KIF23 KIF2A KIF2C KIF4A KIFC1 KIRREL1 KIRREL2 KITLG KLF5 KLHL23 KLKB1 KMO KNTC1 KPNA2 KRT17 KRT19 KRT23 KRT80 LAD1 LAMA5 LAMB1 LAMC1 LAMC2 LAMP5 LAPTM4B LARGE2 LBR LCAT LCOR LDAF1 LDB1 LDHD LDOC1 LEF1 LFNG LGALS2 LHFPL2 LIF LIG1 LILRB4 LIMD2 LIMK1 LIN9 LINGO1 LLGL1 LMNB1 LMNB2 LOXL4 LPA LPAR2 LPCAT1 LPCAT4 LRCOL1 LRFN4 LRIG3 LRRC1 LRRC8B LTB LTBP1 LYPD1 LYZ LZTS2 MACIR MACROH2A2 MAD2L1 MAL2 MAMLD1 MAP3K1 MAP3K21 MAPK13 MAPRE1 MARCKS MARCKSL1 MASP2 MASTL MATN3 MCM2 MCM3 MCM4 MCM5 MCM6 MCM7 MCM8 MCUB MDFI MEIS2 MELK MELTF MEP1A MEST MEX3A MEX3C MFAP2 MFAP3L MFSD2A MFSD6 MGAT5 MIB1 MICAL1 MIS18A MIS18BP1 MISP MKI67 MLLT11 MLLT6 MMD MMP1 MMP11 MMP12 MMP14 MMP7 MMP9 MNDA MOGAT2 MPP7 MPZL1 MRC2 MRE11 MROH2A MSH2 MSI1 MSI2 MT1X MT2A MTCL2 MTF2 MTHFD1L MTHFD2 MTMR2 MUC1 MXD1 MYBL2 MYCN MYO10 MYO19 MYO5C MYOF MYRF MZB1 NAA40 NAALADL1 NAP1L1 NAT2 NBEAL2 NBL1 NCAPD2 NCAPD3 NCAPG NCAPG2 NCAPH NCEH1 NCF2 NCK2 NCOR2 NCS1 NDC80 NDE1 NDN NDRG1 NDRG3 NECAB2 NECTIN1 NEK2 NEMP1 NEO1 NEURL3 NFATC2 NFE2L3 NFYA NHSL3 NIBAN2 NID1 NIPA1 NLRP6 NMB NNMT NOL4L NOP56 NOTCH1 NPM3 NPNT NPTX2 NR6A1 NRARP NREP NRM NRSN2 NSD2 NSD3 NT5DC2 NTS NUAK2 NUDT17 NUF2 NUMBL NUP107 NUP188 NUP205 NUP210 NUSAP1 NXPH4 OBI1 OGDHL OGFRL1 OIP5 OLFM4 OLFML2B OLFML3 OPN1SW OPRPN ORC1 ORM2 OSBPL3 OSMR P3H4 PABPC1L PAFAH1B3 PAG1 PAK4 PAPLN PAPSS1 PAQR4 PAQR5 PAQR8 PARD6B PBK PCK1 PCLAF PDCD1 PDE7A PDE9A PDLIM7 PDP1 PDX1 PEG10 PEG3 PELI1 PFKFB1 PFKFB3 PFKP PFN2 PGAP4 PGC PHETA2 PHF19 PHF21A PHIP PHLDA2 PHYHIPL PIAS3 PIGS PIGZ PIK3CD PIP4P2 PITX1 PKDCC PKIB PKM PKMYT1 PKP3 PLA2G2A PLA2G7 PLAGL2 PLAU PLAUR PLBD1 PLCB1 PLCD3 PLEK PLEKHA2 PLEKHB1 PLEKHB2 PLEKHG2 PLEKHG6 PLGLB2 PLK1 PLP2 PLPP2 PLXNA1 PLXNA3 PM20D2 PMEPA1 PNMA1 PNMA3 PODXL2 POF1B POGK POGLUT2 POLA1 POLD1 POLR3D PON1 POU2AF3 PPM1H PPP1R13L PPP1R14D PPP1R37 PRAME PRC1 PRIM1 PRIM2 PRKAA2 PRKCD PRKCI PRKDC PRKX PRMT2IP PRODH PROM1 PROSER1 PROZ PRR11 PRR12 PRR15L PRSS2 PRSS22 PRTFDC1 PSPH PSRC1 PTAFR PTBP3 PTGDR2 PTGES PTHLH PTK7 PTPRC PTPRS PTTG1 PUS7 PXYLP1 PYCR1 QPCT QSER1 QSOX1 RAB11FIP1 RAB25 RAB34 RAB3D RAB3IP RABL6 RAC2 RACGAP1 RAD51 RAD51AP1 RAI1 RAP1GAP RAP2A RAPGEFL1 RASAL2 RASEF RASSF3 RASSF8 RAVER1 RAVER2 RBBP8 RBL1 RBM12B RBMS2 RBP2 RBP4 RBPJL RCAN3 RCC2 RDH16 RECQL4 REEP4 RELN REXO5 RFC3 RFC4 RFLNA RFWD3 RGS1 RHBDF2 RHCG RHEX RHNO1 RHOBTB1 RHOV RHPN1 RIC8B RIDA RMI2 RNASE4 RNF144A RNF145 RNF24 RNF44 ROBO1 RRM2 RTL6 RTP3 S100A1 S100A11 S100A14 S100A6 SAA1 SAA2 SAA2-SAA4 SAA4 SACK1D SAMSN1 SCAMP5 SCARA3 SCD5 SCMH1 SCRN1 SCTR SCUBE1 SCX SDS SDSL SEC14L2 SEL1L3 SEMA6A SENP1 SEPTIN2 SEPTIN5 SERPINA11 SERPINC1 SERPINE2 SERPING1 SERPINH1 SERPINI1 SFI1 SFR1 SFRP5 SFXN3 SGCE SGPP2 SH2B2 SH3BP1 SH3YL1 SHCBP1 SINHCAF SIPA1L3 SIRAL2 SKA1 SKA3 SKP2 SLAMF7 SLAMF8 SLC10A1 SLC10A3 SLC12A2 SLC13A5 SLC16A3 SLC1A5 SLC1A7 SLC22A1 SLC25A19 SLC25A24 SLC25A47 SLC26A2 SLC27A2 SLC27A5 SLC28A1 SLC29A4 SLC2A1 SLC34A2 SLC36A1 SLC38A1 SLC39A10 SLC39A6 SLC41A1 SLC44A2 SLC44A3 SLC45A4 SLC46A3 SLC51A SLC6A11 SLC6A13 SLC6A6 SLC6A8 SLC6A9 SLC75A1 SLC7A1 SLC7A10 SLC7A7 SLC9A1 SLFN11 SMAGP SMARCC1 SMARCD1 SMARCD3 SMC2 SMC3 SMC4 SMCHD1 SMIM22 SMIM32 SMOX SMURF2 SNAP25 SNRPN SOBP SOCS7 SOX12 SOX4 SOX9 SPAG5 SPATC1L SPATS2 SPC25 SPDEF SPDL1 SPDYC SPHK1 SPIN1 SPINDOC SPINT1 SPINT2 SPRED1 SPRING1 SRC SRD5A2 SSC4D ST14 STC2 STEAP2 STEAP4 STK17B STK24 STK26 STK39 STMN1 STMN3 STX3 SULF1 SULT1B1 SULT1C2 SULT2A1 SUPT20H SUSD1 SUV39H2 SYK SYNGR1 SYNJ2 SYT13 SYT8 TACC1 TACC3 TAF1D TARBP1 TAT TC2N TCERG1 TCF19 TCF3 TDG TEAD2 TEAD4 TEDC2 TES TESC TET3 TFDP1 TFF1 TFF2 TGFA TGFB1 TGIF2 THRSP TIA1 TIGD1 TLCD3A TLDC2 TM4SF1 TM6SF2 TMC4 TMC5 TMC6 TMED3 TMEM132A TMEM158 TMEM164 TMEM201 TMEM237 TMEM243 TMEM44 TMEM51 TMEM65 TMEM74B TMEM82 TMPRSS3 TNC TNFRSF11B TNFRSF19 TNFRSF21 TNFSF4 TNNC1 TONSL TOP2A TOP6BL TOPBP1 TOR4A TOX3 TPM4 TPX2 TRAIP TRIM31 TRIM45 TRIM47 TRIM71 TRIP10 TRIP13 TRNP1 TROAP TRPV4 TSPAN15 TSPAN7 TTC36 TTC39A TTK TTLL4 TTR TTYH3 TUBA1B TUBA1C TUBB2B TUBB6 TUFT1 TUSC3 TYMS TYRO3 UAP1L1 UBA2 UBAP2 UBE2C UBE2Q2 UBE2T UCHL1 UCK2 UGT1A3 UGT2B10 UGT2B15 UGT2B17 UGT2B7 UHRF1 UNC119B UNC13D UNC5B UPK3A UROC1 USH1C USP1 USP27X UTP20 UTRN VANGL1 VAV1 VCAM1 VEZF1 VGLL4 VHL VIL1 VPS37B VRK2 VSIG1 VTCN1 WASF1 WDR54 WDR72 WDR76 WDR91 WFDC2 WIPF1 WNK2 WSB1 WWTR1 XDH XRCC3 XXYLT1 YBX3 YEATS2 ZBED4 ZBED5 ZBED8 ZBTB12 ZBTB34 ZCCHC3 ZDHHC1 ZDHHC2 ZDHHC23 ZFC3H1 ZG16 ZIC2 ZNF189 ZNF211 ZNF256 ZNF266 ZNF28 ZNF292 ZNF320 ZNF354A ZNF432 ZNF468 ZNF496 ZNF514 ZNF518A ZNF550 ZNF587 ZNF600 ZNF618 ZNF703 ZNF710 ZNF761 ZNF83 ZNF841 ZNF92 ZSCAN18 ZSWIM4 ZSWIM5 ZWILCH ZWINT

Column: Table1.XLSX-Sheet3-Table_3_Survival_associated_DEGs_in_univariate_Cox_regression_analysis_in_TCGA-LIHC_cohort
Caption: Click here for additional data file
Genes (253): A1BG ABCC1 AFP ANKRD27 ANLN ASAP1 ASF1B ASPM ASRGL1 ATP1B3 AURKB BAIAP2L2 BAMBI BCORL1 BIRC5 BLMH BMAL2 BUB1 BUB1B BZW2 C19orf33 C4orf46 CAD CAMSAP2 CASP2 CBX2 CCDC88A CCNB1 CCNB2 CCNF CD7 CDC20 CDC25A CDC45 CDC6 CDC7 CDCA3 CDCA4 CDCA5 CDCA7L CDCA8 CDK1 CDK2 CDK4 CDT1 CENPA CENPF CENPM CENPO CEP55 CHAF1B CHEK1 CHML CHORDC1 CKAP2 CKAP2L CKS2 CNOT11 CNOT6 CPSF6 CXCL1 CYP2C9 CYRIB DBF4 DCLRE1B DDX11 DLGAP5 DNMT3A DOT1L DSCC1 E2F5 ECT2 EIF5A2 EPS8L3 ESPL1 EXO1 EZH2 FANCG FBXO5 FCGBP FIGNL1 FKBP10 FLVCR1 FOXM1 FUBP1 FXYD3 G6PD GINS1 GNG4 GPD2 GPRIN1 GTPBP2 GTSE1 H2AX HAUS6 HDAC2 HEATR1 HIC2 HILPDA HJURP HK2 HMGA1 HMMR IFFO2 IGSF3 ILF3 IMPDH1 INCENP IQGAP3 ITGA3 KHDC4 KIF11 KIF18B KIF20A KIF23 KIF2C KIF4A KIFC1 KPNA2 KRT17 LAMP5 LAPTM4B LHFPL2 LMNB1 LPCAT1 LRIG3 MACIR MAD2L1 MAL2 MARCKS MARCKSL1 MASTL MCM2 MCM3 MCM4 MCM5 MCM6 MCM8 MELK MEX3A MKI67 MMP1 MPZL1 MSH2 MTF2 MTHFD1L MTMR2 MYBL2 MYCN NAA40 NCAPD2 NCAPG NCAPH NDC80 NDRG1 NEK2 NOP56 NR6A1 NRSN2 NSD2 NT5DC2 NUF2 NUP107 NUP188 NUP205 NUP210 ORC1 P3H4 PAFAH1B3 PAQR8 PBK PGAP4 PIAS3 PKMYT1 PLK1 POGK POGLUT2 POLA1 POLD1 POLR3D POU2AF3 PRKDC PRR11 PSRC1 PTTG1 PUS7 PYCR1 QSER1 RACGAP1 RAD51 RAD51AP1 RBL1 RCC2 RECQL4 REEP4 RFC4 RFWD3 RHNO1 RRM2 SACK1D SFR1 SHCBP1 SKA1 SKA3 SKP2 SLC16A3 SLC1A7 SLC25A19 SLC25A24 SLC2A1 SMARCC1 SMARCD1 SMC4 SPATS2 SPC25 SPDL1 SPINDOC SRC STMN1 SUV39H2 TACC3 TFDP1 TM4SF1 TMEM237 TMEM74B TONSL TOP2A TOPBP1 TOR4A TPX2 TRAIP TRIM45 TRIP13 TROAP TTK TUBA1B TUBA1C TUFT1 TYRO3 UAP1L1 UBA2 UBAP2 UBE2C UBE2T UCK2 USP1 VANGL1 VRK2 WASF1 YBX3 YEATS2 ZIC2 ZWINT

Column: Table1.XLSX-Sheet4-Table_4_Survival_associated_DEGs_identified_by_LASSO_regression_analysis
Caption: Click here for additional data file
Genes (15): CAD CBX2 CYP2C9 E2F5 EPS8L3 GNG4 KPNA2 LPCAT1 MEX3A MMP1 MYCN NDRG1 SACK1D TONSL UCK2

Column: Table1.XLSX-Sheet5-Table_5_Multivariate_Cox_regression_analysis_identified_six_genes_which_were_used_to_construct_the_RMScore
Caption: Click here for additional data file
Genes (6): CBX2 CYP2C9 EPS8L3 MYCN NDRG1 SACK1D
